Gene lists read by software from the paper's tables and supplementary files (Rummagene). Names were converted to human gene symbols, whatever the organism studied; row order is not kept.

Genes (6): RPS15, RPS16, RPS17, RPS18, RPS20, RPS26
Column: ja5c14052_si_001.pdf-0-S4

Paper: PMC12593323
